Paper: PMC2670830
Gene lists read by software from the paper's tables and supplementary files (Rummagene). Names were converted to human gene symbols, whatever the organism studied; row order is not kept.

Column: 1755-8794-2-14-S1.doc-0-Gene
Caption: pairs specific to each gene used in the qPCR are listed in Additional file **1**  Additional File 1Clinical appearance of pterygium on color photographs. A. Primary pterygium and B. Recurrent pterygium. Note the excessive scarring that is typical of recurrent pterygium  Click here for file
Genes (12): AQP1 ASPN ATF3 BTG2 COL1A1 EFEMP1 FN1 KRT6A LAMB1 MAL SERPINB13 SPRR1B

Column: 1755-8794-2-14.nxml--Unnamed_1
Caption: Recurrent pterygium [see Additional file **4**]  Distinguishing recurrent from primary pterygia (p < 0.05), list of genes down-regulated or up-regulated by at least 2-foldSCD5C12orf38MEFVUQCRQRAD51L3SPNAD7C-NTPNEK5LOC389286
Genes (80): ABCA1 APOE AQP1 ASPN ATF3 BTG2 CD24 CD93 CEACAM5 CEL CLCA2 COL15A1 COL1A1 COL1A2 COL3A1 COL4A1 COL6A3 CSTA CYP26A1 DNAJB1 DUSP1 EFEMP1 EGR1 EIF1 ERAP2 FABP4 FN1 FOS FOSB GJA1 HBB HLA-DQA1 IER2 IGFBP3 JUN JUNB KRT12 KRT23 KRT6A KYNU LAMB1 LOXL1 LTBP2 LY6D LYZ MAL MLANA MSMB MUC5AC MUC5B MYC NR4A1 NR4A2 PECAM1 PI3 PLD1 PMAIP1 PMEL POSTN RAB38 RARRES1 RGCC RGS5 S100A8 S100P SCGB2A1 SERPINB13 SERPINE2 SPARC SPRR1A SPRR1B SPRR3 TAGLN TFF1 TFPI2 TGM2 TNNI2 TXNIP TYRP1 ZEB1

Column: 1755-8794-2-14.nxml--A_Name_of_down-regulated_genes
Genes (39): AKAP9 ASPN BNIP3L CAPZA2 COL1A1 COL3A1 COL6A2 COPE DDX41 DICER1 H1-10 HDDC2 HNRNPH2 KRT7 LOXL1 LSM14A LTBP3 MARCKS MED16 MGP MSMB MUC7 NDFIP1 NDUFS8 NMRK1 PFN1 PKM PSCA PSMC6 RBM3 SLC34A2 SMC1A SPARC SPINT1 SUN1 UBA1 UBQLN2 YWHAE ZDHHC11

Column: 1755-8794-2-14.nxml--B_Name_of_up-regulated_genes
Genes (7): MEFV NEK5 RAD51D SCD5 SPN TCTN2 UQCRQ
